Paper: PMC12505559 (part 3 of 7)
Gene lists read by software from the paper's tables and supplementary files (Rummagene). Names were converted to human gene symbols, whatever the organism studied; row order is not kept.

Column: 13287_2025_4696_MOESM2_ESM.xls-Fig1_TFORA-DPG08_Favorable_Downregulation
Genes (1478): SMOC2, WRAP53, RAD51AP1, ACTG2, FAM131B, CD200, UNC79, LRRC55, LAMC3, PARP1, PINLYP, ENAH, LIN9, CEP55, VEGFC, DAXX, CRISP2, OXGR1, MAGEB17, CNTN1, ZGRF1, RECQL4, PFDN4, EEF1E1, OLFML2A, FNDC1, MEIOB, CRACR2B, XAGE2, FOXJ1, GDAP1, ID3, C1QL3, KLK8, FOXB1, CFAP58, NODAL, CENPU, ZNF454, INCENP, CDX4, RADIL, CACNA1A, CDH8, JAM3, DAZ1, DNAH3, PARD6G, CCDC28B, RBM38, SLC35F1, GRIK3, DDX25, CTTNBP2, SPC24, GUCA1A, RPSA, PLEKHH2, CHRNA5, UBE2C, ACOT7, KCNH2, KCNJ4, LCTL, KCNJ9, TEX10, CENPK, DPP6, EMILIN1, SLC38A1, NEK2, PKN3, SCGB3A2, GEMIN2, ZNF185, SYT3, NOLC1, CYP27C1, IPO5, FLRT1, ANTXR1, PLPPR5, QSER1, FGF4, WNT3A, OPCML, ANKRD13B, PIANP, DBF4B, TERF1, TTF2, ZBTB12, RAN, MAGEE1, CCDC39, PPP1R14C, RFC4, CSPG4, NCS1, DCX, AIRE, GNG3, SMTNL1, ZNF273, FNDC11, CA10, SH3GL2, TONSL, NLE1, CTSC, GPR27, CCNA1, TSHZ3, HTRA3, MAG, TMEM215, P2RY1, CRLF1, FABP7, KIF18A, PRKX, RNF112, ACTA1, CDK2AP1, ACTN3, PKIA, TNFAIP6, CENPW, GALNT8, CENPM, CCDC78, LY6H, TUNAR, NCAPG2, SET, BUB1, CHML, ZNF107, PLEKHG4, PLK1, PUS7, SYT14, PLP1, GJA4, CST6, ANGPTL2, ZBBX, FAM81A, STON1, TPM2, E2F7, HTR2C, ZNF589, POU3F4, FAHD2B, MICB, NUSAP1, TBX1, CHST2, ZNF775, FOXC2, RGS7BP, SYNDIG1, CCDC160, TMEM201, GJA5, CRYBA4, TRIL, DUSP7, PIF1, KCP, AURKA, PNPLA5, UNC5D, TRIM58, GAL3ST4, RAB39B, TCEAL7, RGS7, CARM1, DNAJB5, MPPED2, SHISA2, KLHL4, CDKN3, CRYAB, ZNF883, ARHGEF10, GPAT2, EPHA7, SALL4, TRPC4, SIX2, CARMIL2, COL16A1, SCT, CTNNA2, ARHGEF25, SELENOV, ZNF423, EXOC3L1, IGFBPL1, CACNG5, PCDH10, MAP3K12, NXN, FEN1, TTYH1, HHIP, SMKR1, ARL2, FGF12, SCHIP1, TESMIN, CCDC77, POU3F1, PDE7A, GNG11, MCAM, C1GALT1C1L, EXOC3L2, ZNF286A, COLGALT2, DPEP3, GRIK5, SNCB, GRIN1, ZNF398, DEPDC1, BLM, FBXO5, GLI1, ARHGEF19, RGS10, SYDE1, EGFL6, RFWD3, SLC7A5, RHEBL1, NUDT15, KCNB2, ATP2B3, PRC1, ANKRD7, GRM7, MTMR7, TSGA10IP, ACTC1, XRCC2, ARHGAP23, DZIP1, CHD5, KIF23, GRM3, NUTM1, UTF1, TRIP13, PRR35, CYTL1, PAK5, RGMA, MMP17, CHST1, LIMD2, NUAK1, ATP6V1G2, LPCAT1, TRIM65, NPM1, TMEM158, JPH4, TRIM28, TEX19, PDE1A, BBS9, CER1, FOXD3, NOP56, SLC8A2, ALOX15, ADGRB3, ABCG4, C1QTNF2, HMGA2, SLC7A1, HRH3, ETV5, OXCT1, KDM2B, ARC, HPCA, HYDIN, PTPRS, GLB1L3, FANCG, CPNE7, KIF18B, L1TD1, CABP1, CHST11, AQP5, SERPINB5, NOVA1, FUT9, LHX4, FAM228A, NPTX2, NOS1, SLCO4A1, STEAP1B, ZNF331, CTRL, CLC, CELF3, MND1, CLDN10, HEATR1, BTF3L4, LPAR4, SOX21, XKR5, GPR173, MEX3A, DDX43, WDR86, SRY, PDCL2, IL20RA, SIRT1, ATIC, NHLH2, QRFPR, PRKCQ, MFAP4, SCARA3, MAGEB1, KRT17, NIFK, PIM2, SNN, SUSD5, RCC2, HNRNPA1, ADAMTS12, PCDHB5, SOX10, PYGM, CHST6, THBS2, TAF4B, AURKB, PRKG1, B3GALT1, ORC1, LCN10, UNC5B, ARHGAP11B, SUPT16H, VGF, P2RX2, SMARCC1, JAM2, TERT, PRKAR2B, NUP107, SYT6, CDC45, PDZD4, TUBB, CCDC181, ITGA2B, CTHRC1, RLN2, ARHGAP11A, DRD3, EMX1, TNNC2, PLEKHG4B, TMEM240, VASH2, STRBP, ST6GALNAC3, CFAP77, TM6SF1, CAVIN4, CRABP1, RIPPLY2, DNAJB6, LHCGR, ANLN, CUZD1, LRRTM1, TSKS, MATN4, PIMREG, RBMXL2, STARD9, NPAS4, IL23A, LRRN1, ILF2, RPRML, NPY1R, CABYR, SKOR2, SHISAL2A, USHBP1, GTSE1, FCHO1, TCF15, CHST4, TMEM232, XKR7, FAT3, HDAC2, SLC18A2, FLT3, PTCH1, AIF1, CENPH, PABPC5, SNAP91, PDCD2L, CKAP2L, UHRF1, ACBD7, PLAC1, USP28, RBP7, LRFN2, MTHFD1L, DCLK3, JADE1, PPM1J, ANKRD34B, SLC8A3, RBPJL, AMIGO3, OPRD1, EXTL1, TDRD5, SLC6A17, CDK1, PCSK1, IRS4, TMSB15A, PFAS, LRRC34, CADPS, NAA15, NPIPA3, RASSF3, NPFFR2, SEZ6, ATP4A, PSRC1, AEBP1, SNRPD1, FZD2, HAPLN1, ZNF101, OIP5, PCDHGA11, SLC44A2, SLC24A2, TMEM151A, PLXNB3, RUMY1, KCNA5, GRID2IP, FANCI, WSCD1, ASF1B, SH3GL3, CDC25A, FAM162B, SPINK2, SYCP1, RFC3, KIF20B, MCM6, CKAP2, TUBB2B, RGS9, HAGHL, ZBTB3, SBK1, FOXL1, HAS2, MRC2, TACR1, KBTBD8, KIF19, EVPL, TMEM130, CDC25C, COL9A2, RAB39A, SGO1, ACTL8, GPM6A, FBXL13, RHNO1, PTPRN, ST8SIA3, FHOD3, GRM2, MCM7, CDC20, EPN3, TCERG1L, COL20A1, POLA1, UST, CALN1, MYL7, ZNF492, ZIC3, LEFTY2, PRDM9, JARID2, CNTN2, GSTM5, PDE5A, ALKAL2, FBN3, PAQR4, ISL2, RAC3, RRM2, AEN, MN1, SST, GMPS, FBXL16, HOMER3, DPPA5, LYPD3, MEGF11, ASTN1, SCML2, MBOAT2, SHISA7, SSX4, NECTIN4, ATP1A3, CAMKK1, DPYSL5, PHACTR1, DDIAS, APELA, HMSD, ST6GAL2, POU5F1B, NUP37, ZSWIM4, CHRNA9, AK5, CYB5R2, UPK3B, GATA2, CCDC80, ABCC1, HHLA1, FRMPD4, CSMD2, HENMT1, UCK2, HAUS1, EME1, FAM133A, SLCO3A1, AXIN2, DLL3, ADAMTS19, HPCAL4, SLC1A6, MCUB, SLC45A1, DPYSL2, FAIM2, PROKR1, MCM5, BDNF, HACD4, KLK10, LRRC3B, MRAP2, COL8A2, RNF39, CENPE, CABP7, DES, SULT4A1, SGO2, LRR1, NLGN4X, TESPA1, MAMDC2, DLGAP5, GSG1L, UCP2, TLL2, ATAD5, TMEFF2, ETS1, PRR11, CCDC112, NUDT10, PPP2R2C, RIPPLY3, FANCB, NPPC, CCL26, RSPH10B, HPDL, SLC16A8, SHANK1, KCNJ12, ADRA2A, SLC6A15, TEK, ZNF300, XRCC3, CACNG6, IDO1, STXBP5L, KLK7, MZT1, TMPRSS11E, KCNK17, NANOGP8, KLRG2, PPFIA2, ZNF296, SCRT1, MYH2, SOX3, IZUMO2, SRMS, MIXL1, ZNF135, NCAPD2, HHIPL1, GIPC3, GPR19, PABPC3, PCDH18, TFAP2C, DNMT1, PODN, URB2, PLAC9, CD248, SLC41A1, GGCT, EXO1, CHRNB2, M1AP, ZSCAN2, SLC25A21, HAS3, NAP1L1, ZNF560, COCH, ZIC2, HS3ST5, SVEP1, SPSB4, BMP7, KIAA1549L, NPY, PRMT1, MTBP, TNNI3, BUB1B, SLC30A3, PTTG1, IRX1, PPRC1, GFY, GDAP1L1, PROK2, SEMA7A, PLPP2, CRYBB1, ITPRIPL1, RFX8, ARFGEF3, ZNF551, GADL1, AKR1E2, NPTX1, LRP8, KCTD8, MYOZ3, JPH1, CHEK2, RPL39L, NMU, CRIP1, CALCB, RIPOR2, ADCY3, PGAM2, EPHB2, HNRNPAB, CNRIP1, MTFR2, FSD1, PLA2G3, MMP25, MRS2, KCNK9, SOX11, COPG2, CCT5, IL11, OVCH2, CIP2A, GJD2, ZNF521, ITGA9, PRR16, RNF44, PTCHD1, VAV3, CATSPER4, RLN1, CCDC74B, TEAD2, BCAT1, IL27RA, MFSD2B, MAD2L1, CBL, ACOXL, FIBCD1, LHFPL1, SMN2, GPR158, BEND4, MAPK15, CDT1, HES3, MRAS, UCMA, KIF14, FAT2, ERFE, TAC1, RASGRF2, SLC28A2, MEX3B, KIFC1, TMEM237, NUDT11, TMEM35A, TMEM132B, BTBD17, FZD10, NETO2, RASD2, GNB4, SNTG2, CCM2L, BFSP1, NUP93, KCNQ4, ELAVL4, DSCAM, FGF8, NUDT1, ELAVL2, MGAT5B, SLC7A3, ST6GALNAC5, BMP6, CALHM5, SFRP1, SPATA12, PRELP, NRP2, TICRR, TET1, ATP8A2, WDR54, CCNA2, CENPA, CDYL, ARHGEF39, SIX4, PPP2R2B, OPRK1, KCNS3, ERAS, SLC16A9, ANKRD18B, HMMR, NTS, NECTIN1, ATOH1, UTP20, SHISAL1, ZNF99, KIF11, PTMA, TCF3, CRYGD, PRR36, STK32C, ADCYAP1R1, NPAS1, CCDC33, NLGN1, RIT2, PLK4, MELK, CITED1, RDM1, TBC1D31, GPR3, CSPG5, GJB5, PPM1G, HLA-DOA, GRHL3, PLEKHO1, FHL3, SCNN1G, LRRIQ4, ADGRB1, WDR49, TMEFF1, ECT2, ADAM33, PPP1R17, NPM3, NOVA2, SCG2, PCDHGA5, POLQ, CGAS, NUDCD1, NETO1, KCNN1, SLITRK1, KIF26A, PRIM2, EIF4E1B, RFLNB, LEFTY1, FGFBP3, ILF3, EMILIN3, PPAT, CCDC63, FANCD2, GINS1, UNC5A, GRM4, CCHCR1, HTR7, ALOX12, MUC4, WNT8B, SLC25A12, HAS1, ANK2, MCOLN2, RRS1, ARAP3, ECSCR, ZWILCH, ARMC9, PRDM14, RNF175, PTGES, NRG3, CCDC74A, OLFM1, BCL11A, ICA1L, RYR1, PYY, SCN4A, LMNB2, CCDC86, FBXL7, SLC35D3, TKT, CNN1, DTL, RGS8, SEMG1, NANOG, NUP155, TMEM59L, COX6B2, FAM184B, FOXM1, MMP24, SKIL, TRIM59, GPR83, CDH13, SFRP2, EZH2, CHGA, MDC1, TAGLN3, ADGRA1, NXPH2, KIF20A, KIF4A, BCL11B, STAC2, GINS4, CIT, LHFPL4, CCNB1, A2ML1, AUNIP, LOXHD1, RNF150, MAFA, VSX2, NCCRP1, SHC3, RUMY3, FLT1, DTX3, HNRNPD, GAD2, NR5A1, TRIM54, SEPHS1, CDCA5, SEC14L5, TDRD12, MCM4, TMEM179, CT83, SEMA5B, ZDHHC15, KCNQ2, CACNB1, ZFP37, GPR176, DND1, CCDC169, AANAT, RAD54B, CLN8, CEP128, ANK1, DKC1, CCNB2, INKA1, MMP2, PRKCG, DACH2, SLC16A1, GALNT9, PDE2A, TTC9, NRIP3, ESCO2, SLIT1, LMO3, FEZ1, GALNT17, WDR62, SPC25, TACC3, CLPSL2, CHEK1, RBFOX3, HOMER1, CR2, KDR, KHDC3L, LYAR, SLC13A4, RRP1B, FAM124A, BIRC5, ATCAY, KCNA1, GPM6B, CELF5, SEMA3E, HPSE2, DPPA3, SUV39H2, RBPMS2, RPS10-NUDT3, CALB2, IL17RD, YBX3, MCM3, BRCA2, BNC1, KLK5, DCUN1D5, ZSCAN10, GRIA4, DDX39B, MCM2, SACK1D, NPY5R, NDC1, SHISA3, MAGEE2, PRRX2, ZNF121, PYCR1, NECAB1, DENND2A, FUT1, FOXI2, CD177, TESC, NRXN1, RNF182, GAP43, PRKDC, CAPN6, ATP1B2, ATP12A, TIPIN, MYOCD, MASTL, FEZF1, TDRD1, PLXND1, NTNG2, RMI2, NRK, GRIA1, STIP1, FANCE, PHACTR3, ELAVL3, SALL3, POU5F1, ZNF534, TRH, PMEL, PHYHIP, IGDCC3, TULP1, PCDH8, CHRNA3, GLB1L2, FGF16, ARTN, TPX2, E2F1, MYCN, MSH2, GNAZ, HFM1, DNAJA4, CRISPLD2, SPATA31C2, TEKT2, ZNF649, HS3ST3A1, RUVBL1, GABRP, TWIST2, CCDC136, UBE2T, LUZP2, SNCG, CBX1, AKT3, ASPM, EFCAB10, FOXL2, TCF4, NMRK2, ZWINT, TMSB4Y, RHBDL3, PHC1, SNRPN, PKP1, TBC1D16, CDC6, LPAR3, FGD1, CPEB1, NOS3, RERG, LRFN5, DNA2, TDP1, KIF17, CLDN5, APCDD1L, NAALADL1, FAM171A2, SSB, ADCY2, SNRPF, RASA3, MYOZ1, RTBDN, RIMS2, NGFR, AXL, CAPN11, MAGI2, HSPA2, RORB, RAMP2, NRN1L, STMN1, WFDC2, CEBPZ, KCND2, TRIM43, ACVR2B, VSTM2B, BBC3, COL24A1, LRRC49, TUBB8, DAZL, FAM43B, TWNK, SPDL1, CPT1C, PPP2R3B, CDCA4, ASNS, NXPH3, LRRIQ1, RUNX1T1, CCK, BEND5, MTF2, MAGEB2, PASK, HMGB2, PSMC3IP, PTGER3, ZFR2, MX2, SMC2, MAGEA4, DMRTB1, CHAF1A, ZNF729, RAB33A, SHISA6, CENPF, CDK5R1, GINS3, RNF122, DCAF12L2, FBL, SLC6A9, PHF21B, NASP, GABRB3, TCF7L1, DIAPH3, SLC10A4, NCAPH, OOEP, GRID2, KNOP1, TPRX1, TTK, NYAP1, DNAJC5G, DCAF12L1, MIS18BP1, ACTL6B, ERCC6L, KLRG1, MAEL, ADAM11, ICAM5, RAD51, KDM1A, GAL3ST3, C1QL1, CHODL, HTR1B, ZDHHC22, TROAP, DBF4, CEND1, KCNK4, GRIN2B, CDCA7, GABRR1, NDC80, NRARP, VSTM2A, WDHD1, TRIM36, BCL2L12, PF4, USP44, NGB, KIF2C, AMPH, IGSF9B, PCDHA1, LARGE2, CA11, HJURP, MSH6, DMC1, FGF13, DNAAF3, HAUS6, THY1, CSRP2, COTL1, DNM3, CR1L, SH3BP1, ZNF853, FRAT2, TSPAN5, KNTC1, SP7, TEX15, VAT1L, RTP1, UGT3A2, ANKLE1, DIRAS1, CLEC2L, ALDH1L2, CCDC169-SOHLH2, COL9A1, SLC34A2, NCAPG, FBLN2, RACGAP1, PABPC1L2B, CSE1L, CCDC138, CCDC172, DRAXIN, CACNA2D2, UPP1, SULT2B1, SHCBP1, TCEAL2, SHISA9, RASAL1, CRTAC1, CBR3, LCA5, KLK1, MYL10, NTRK3, PRSS41, ADAMTS8, FOXI3, BRIX1, SH2B3, EHMT2, CA7, GLIPR2, ZNF501, PHLDA3, DMBX1, BORA, SYT5, TRDMT1, GBX2, ZNF732, CNTNAP2, KIF15, ZCCHC18, LZTS1, FXYD6, RPS18, GDF3, SEMA6B, CDCA8, SNRPA, TCL1B, PDE6G, SYN3, PIWIL2, ZNF85, ZMAT4, STXBP1, ZNF496, ADAMTS20, SEMA4A, CDCA7L, RSPO4, TRERF1, HTR6, TRIB2, RYR2, FRMPD3, CHAF1B, PAK1IP1, PROCA1, PKMYT1, ST8SIA5, CLIP3, CD70, ZNF850, TCF24, PCNA, BARX1, MMS22L, USP49, CLSPN, PLPPR4, RAB19, FOXL2NB, ZCCHC12, ADD2, NLRP4, STIL, ADAMTS5, CCSAP, CKS2, SERTAD4, SOX15, CHAC1, CHRNB4, UBE2S, LMOD1, PCNX2, PRAC1, SCG3, PENK, MIS18A, HRC, KPNA2, LTF, TMCC2, KCNH3, SAE1, RNF212, ABI2, MYCT1, AP1S2, TNFRSF8, TOP2A, CBX2, PPP1R1B, KCNH8, G2E3, IRX2, AKR1B1, IRX4, NAP1L2, DOK5, NAP1L3, ATRNL1, NLRP12, DPYSL4, TRAIP, SOCS1, COMP, DSCC1, RPS17, UTP4, RASIP1, RGS4, FLT4, SLC17A7, MKI67, FOXO6, CDC7, CACNG7, CCDC184, CHSY1, FMNL3, MAD2L2, GNA12, ULBP1, CCKBR, TRIM46, RUMY2, TWIST1, CLDN11, NTM, ZNF239, CCNF, MYT1, INSM1, BEND3, PKNOX2, CHN1, LMNB1, PSIP1, NUCLEOLIN, NSG1, CNIH2, RNASEH2A, DDX21, TTC29, MMP9, PDPN, PLXDC2, CERS3, PIWIL3, HRK, ZFP69B, SAAL1, GABRG1, TCOF1, TMEM151B, MYBPC2, VRK1, DESI2, PROKR2, ALYREF, MSC, GPC2, CAD, IL1A, ACSBG1, TACR3, NUF2, SAPCD2, ZNF157, TIGD7, CNMD, VEPH1, PURG, WNT16, G6PC3, CORO6, ANKRD45, SYT11, LFNG, ADORA1, GINS2, SYT4, AARD, CENPP, PBX1, LSM2, CLCN1, DACT3, PIK3CD, SKA3, RBMX, MYB, ABHD12B, DNTT, PTCHD3, AJAP1, DOC2B, TEDC2, HBQ1, GIP, CHTF18, NRM, SERTM1, VRTN, MEF2B, GJC1, HASPIN, HELLS, KCNIP1, DCAF13, FZD9, MCM8, GLI2

Column: 13287_2025_4696_MOESM2_ESM.xls-Fig1_TFORA-Unnamed_105
Genes (594): ZNF714, PLXNA2, DMRTB1, ETV4, ZNF207, LHX9, DEPDC1B, TUB, MYCN, EBF3, PPP2R3B, STAT1, NEUROG3, SRY, ZNF682, SOX17, SOX30, SCRT2, CSDC2, KLF7, NPAS3, GSX1, EZH2, ZNF367, CEBPZ, SMARCC1, MXD3, MTF2, FOXA2, ZNF718, ZNF141, E2F6, PAX1, GATAD2A, TLX3, POU5F1, DEAF1, ZNF691, SSRP1, FOXD4L6, TRMT1, ZC3H13, BMAL1, NHLH2, ZNF395, SALL3, BARHL2, NUFIP1, ZNF578, TSC22D1, POU3F1, EBF1, TOE1, MBD4, ARX, CDX4, TEF, FOXR2, ZNF74, ST18, FERD3L, SOX8, ZNF789, FOXN4, ZFHX2, KIN, MYC, ZNF423, ZFP57, HEY2, CBFB, OVOL2, SKIL, HES3, GBX1, GABPB1, CHRAC1, TFDP3, ZNF114, ZNF90, FOXJ1, POU4F3, HEYL, GATA5, ZNF157, HOXB1, HIC2, ZNF684, LMX1A, HOXA1, MYT1, DNAJC2, NR6A1, DMBX1, ZNF365, FOXO6, CARHSP1, CHD7, FOXC1, TERF1, ZNF202, LARP7, NKX2-4, MAZ, ZKSCAN2, BMAL2, OLIG2, DMRT3, SOX15, ZNF821, ZNF208, SP8, DMC1, ZFP37, MYBL2, RORC, ZNF551, ZNF92, TFCP2, ZNF829, ZNF608, ZNF750, ZNF532, TCF19, FOXP3, OTX2, LHX1, ZNF257, ALX3, MAEL, SOX9, KNTC1, TFAP2E, ZNF620, H1-10, FLI1, REST, LARP6, TGIF2, TFAP2B, ZNF530, THRA, NR2C2, APTX, ZNF195, ISL1, SPDEF, E2F2, ZNF649, ZBTB39, SOX3, MEIS3, E2F7, ZNF25, H1-3, ZNF138, SMARCA5, ZNF280C, SIX2, HELT, NEUROD6, SOX4, MSGN1, ZNF98, TCF7L2, ZHX2, ZNF121, PATZ1, ZNF660, TLX1, CAMTA1, HAND1, PIN1, DBX1, PAX4, EMX1, H1-4, ZNF280A, NEUROG2, ZFP42, ZNF85, OTP, PAX6, ZNF488, ZNF134, TCF24, ZNF835, SATB2, HMX2, CUL1, ZNF689, MYBL1, ZNF607, POLE3, ZIC5, YBX1, CBX2, LHX6, GRM6, THAP9, GLI1, ZNF22, VAX1, TWIST1, DPF1, HMGA2, ESX1, ZC3H8, SLC39A10, LHX4, IRF8, ZNF503, HOXB9, NSD2, RORB, EGR4, ZSCAN5B, RAX, HMX1, ZNF124, POU3F2, IRX6, SCRT1, FOSL1, COPS3, MYB, NR2E1, FOXI2, ZNF232, LIN28B, PHB2, MTA3, ZNF280B, NRF1, SLC4A10, LARP4, BARX1, RPA2, PHOX2A, YY1, VSX2, NKRF, TF, TLX2, TAL1, OTX1, HES5, HMGB4, SIX3, PRRX2, SALL4, ZIC4, MKRN3, ZXDC, NR2F1, GATA6, ESRRG, RAD51, NHLH1, ADAMTS19, HMGB3, ZSCAN1, PRDM6, BCL11A, FBXO41, PCGF6, RBPJ, RBM10, PAWR, NFYB, FOXD3, SF3A2, TBX5, HMGB2, ZNF681, BSX, GSC, ZMAT4, MESP2, ZNF239, ZNF146, ZFP1, TCF7L1, PSMD12, ISL2, ZNF738, IRX1, PRDM13, ZNF749, FOXL2, ZNF184, ZBED2, ONECUT3, NEUROD4, FOXO1, INSM2, OLIG3, PLXNA4, PRDM14, NANOG, ZNF721, UBE2K, E2F3, ZBED4, SSB, ZNF480, CASP8AP2, ZNF485, RGS11, ARNT2, DLX6, RGS7, GLI2, KLF5, ZNF804A, TBX20, TBX4, ZNF100, LHX3, TCFL5, INSM1, ZNF300, MAFA, SOX13, NUP42, ZBTB9, ATF6, FEV, NR2F2, ZNF398, DEK, NFKB1, DRGX, NR4A2, ZNF648, HEY1, BARHL1, NFE2L3, MATR3, ZNF770, WT1, RBM27, ADNP2, TBR1, ZNF35, KLF1, SETBP1, DUSP12, ZNF680, NFIA, POU6F2, HMGA1, PHOX2B, LMX1B, VSX1, NFXL1, ZNF711, ETV1, HES6, TFAM, ZNF540, HES1, TCF15, ZNF227, TP63, GSX2, ZFHX4, IRX4, EGR2, CUX2, SOX5, ZNF541, TCF3, ZFP41, EN2, GATA2, H1-1, FOXP2, RCOR2, NR0B1, ESRRA, NEUROD2, ZNF248, GTF2F2, WDHD1, ZNF107, NEUROD1, PRDM12, HOXD11, ZNF804B, ATF6B, PMS1, HOXA9, FEZF2, WNT8B, SOX10, ZNF418, TFAP2D, SIX6, SHOX, ZNF519, TERF2IP, SALL1, NEUROG1, ZNF281, H1-2, ATOH7, ZBTB44, TTF1, SOHLH2, SOX14, ZNF589, U2AF1, TFDP1, TEAD4, SRF, MTA2, FOXE3, EOMES, BCL6, ZNF286A, ZNF560, ZNF676, TP73, ZNF639, DACH1, NRK, ZIM2, POU2F1, DACH2, PTF1A, ZBTB12, E2F4, DMRTA2, AKAP8, ARID3A, MIXL1, FARSB, THAP10, SUZ12, ESR1, GBX2, FOXH1, SETDB1, PBX3, OLIG1, FOXD4L3, SOHLH1, ZNF462, PAX7, TCF4, E2F5, CPSF4, ZNF385B, TBXT, AHCTF1, SF3A3, POU3F3, YBX2, ASCL1, POU6F1, SALL2, FOXE1, RNF138, SOX12, GSC2, MBNL3, ETV5, TCF12, ZNF670, GTF2E2, SOX11, FOXB1, HESX1, TEAD2, ALX4, GTF2H2, ZNF99, POU2AF1, CENPT, ZIC2, ZNF618, EN1, TOX3, THRB, RAPGEF5, FEZF1, CREB3L4, ZNF385C, FOXG1, RGS6, ZNF311, SP5, RIOK2, LHX8, TFAP4, ZNF454, PBX1, SOX1, DMRT1, RFX4, TRIT1, TSHZ3, DUS3L, DBX2, SOX7, PRMT3, RELL2, ZNF215, HMGB1, ZNF536, FOXB2, TGIF1, YEATS2, MECOM, PAX2, FGD1, NOC3L, TRIM23, ZIK1, SOX21, ELF4, ZFR2, FARSA, LHX5, H1-5, ZSCAN10, COPS2, NFYC, NPAS4, STAT3, ZSCAN18, ZNF496, RAPGEF4, KLF17, ZNF93, CTCFL, CDC5L, TBX22, DEPDC1, NPAS1, HOXD13, TGIF2LX, DEPDC4, CTCF, ZNF473, ZNF217, E2F8, ZNF521, ZNF695, ID3, PPARG, KLF14, NOC4L, ZIC1, MYT1L, NOTO, DUX4, USP39, ZNF511, PAX3, TIGD3, ZNF143, NFIB, ASCL4, NKX6-2, HP1BP3, POU4F1, YEATS4, ZIC3, UNCX, TET3, FMNL2, FOXA1, SIX4, ZNF385D, TP53, FOXM1, TOX, ETV2, VAX2, SOX2, LEF1, YY2, ESRRB, ZNF678, TET1, ZNF273, KIAA1549, ZNF677, E2F1, POU4F2, TFAP2C, POU3F4

Column: 13287_2025_4696_MOESM2_ESM.xls-Fig1_TFORA-DPG09_Excessive_Downregulation
Genes (47): THEMIS2, POLR3G, PACSIN1, RGS16, P2RX5, TCL1A, ATP2A3, HECW1, PPP1R16B, CYYR1, LPL, TRPM2, IGSF21, CXCL12, COL9A3, GABRA5, FAM107A, BCL6B, CPLX2, POLE2, HESX1, POU5F1, MATK, KCNJ10, S1PR5, COL23A1, RGS5, SIT1, KIF21B, IFITM1, PPM1E, FXYD7, SPP1, PRKCB, LDB2, HSPA12B, MCM10, PRIM1, HERC5, LGALS12, SH2D2A, SEMA3F, MEGF10, LCK, PTPRO, RASSF2, IL6

Column: 13287_2025_4696_MOESM2_ESM.xls-Fig1_TFORA-Unnamed_118
Genes (34): GRM6, TBX21, RGS9, VENTX, NANOG, NHLH2, SCML4, NEUROD6, ZNF831, ZSCAN10, EOMES, ZNF556, PRDM14, HIF3A, ZFR2, SOX18, IKZF3, NPAS4, YBX2, RGS6, SNAI3, CUX2, SOX17, OLIG2, ZNF683, ZFP42, ZNF90, ZBTB32, INSM1, HESX1, POU2F2, SOX8, TF, BCL6B

Column: 13287_2025_4696_MOESM2_ESM.xls-Fig1_TFORA-DPG10_Adverse_Downregulation
Genes (313): RARRES2, IFITM2, COL18A1, TCFL5, VAMP1, FIBIN, DKKL1, FYN, MRGPRF, PCDHGA2, TENM2, EPHB1, GDNF, SPON2, BCL2, CALHM2, ALAS2, MT1X, CUX2, CCND1, DOCK10, NFIB, IKZF2, TIGIT, CD53, HDC, CCR7, ANKRD24, ADAMTS17, CRIP2, TFR2, HCK, ALPL, TPPP, AHSP, ZSCAN31, HMCN1, FGR, RDH12, CNTFR, PRRT4, TBC1D4, KANK2, GYPC, METRN, FNDC5, IFIT2, BIN2, SLC15A3, PTGER2, DOK2, KLF1, NPW, CREB3L4, MLKL, TNFRSF13C, TSPAN33, SH2D3C, SLC2A4, HS3ST3B1, LRIG1, GNG7, VAV1, DOCK2, CPNE5, B3GAT1, HBA1, PCDHGC3, FRY, ETV1, PSMB8, IFITM3, CSTA, CD74, DUSP2, CD40, PPFIA3, PIGW, HBA2, CD86, PREX1, IGFBP4, CFAP45, CDO1, PAIP2B, CGNL1, PBX3, IL2RB, PTPRN2, EDN2, CXCR2, TYROBP, SYT12, PREX2, MTURN, GOLGA8J, AASS, IRF4, IGFBP2, C5AR1, ARHGEF4, GREB1, MKX, ZNF367, CBS, LILRB1, BCOR, SHISA4, ADRA1A, ADA2, P2RX1, FAT4, NOTCH1, KCNAB2, EOMES, GNA14, PDCD1, FHL1, ENG, MYO1F, PCDHGB5, CAMK1D, ARHGAP25, GLT1D1, ERG, CD27, CD79B, JAZF1, MMRN2, MOBP, LRRC2, BACH2, AR, NEURL1B, DCPS, CMKLR1, HEY2, HLA-DQB1, CEP85L, CHST7, RET, TMEM47, HSPB6, FAM78B, ARHGEF6, RNF144B, GREM1, OLFM2, GRM8, HCLS1, ITPRIP, USH2A, ANKRD35, HIP1, OLFML2B, STAT5A, GRB14, BEX5, NTN1, ABI3, HOMER2, INHBA, MSN, NEK10, LCP2, PYCARD, KHDRBS3, SUSD4, BST2, RASAL3, KIAA1755, WNT5B, STX1B, KCNIP3, DHX58, PIK3R5, MYCL, CD19, SAMD11, CYTIP, PRKCH, GTSF1, ITGBL1, TRIM47, KNDC1, EYA2, FKBP5, KLRB1, RAMP3, AGAP2, SRCIN1, CD247, SKIDA1, TMEM100, NIN, TSPOAP1, CORO1A, PIPOX, PDGFRB, MPO, FAM111B, MPL, FOSB, CNTLN, GNA15, RNF125, GNGT2, CACNA1H, PCDHGA3, CTSF, SOBP, PSAT1, SBNO2, HSD11B2, SLFN13, POU2F2, RORC, VSIG2, PAX5, ATOH8, HLA-DMA, E2F2, CBFA2T3, KCNJ3, GNLY, TMC8, KCNN2, MYC, COL5A3, ADCY1, ARHGAP30, TDRD9, TNFAIP2, CYP11A1, SPNS2, ITGA4, EGR2, VASN, CSDC2, PITPNC1, TNFSF13, FST, NFIX, CR1, KCNA2, CYBRD1, HLA-DMB, ADGRL2, NRXN2, NOTUM, PLCB2, SP140, ROBO3, CNTRL, MLPH, CTSW, FAM110C, DTX1, ZNF662, TBC1D10C, TCF19, DIAPH2, PCDHGB2, TSPO, MUC5B, PCOLCE, ARHGEF15, TRIM22, GNG2, ECHDC3, NEURL1, GFRA1, KLKB1, COQ3, ELN, TFAP4, DDR2, KANK3, SNED1, DAAM2, FMNL1, ENHO, CLEC1A, SPI1, COQ8A, LGALS1, IL12RB2, VSNL1, CRYM, PDE4B, TOX2, KIZ, PTPN20, GIMAP4, DNMT3L, HSD17B8, SLAIN1, ACP5, CD300A, GAS1, KLF12, PARVG, SPARCL1, CAVIN2, YPEL1, CELSR2, LITAF, GNAO1, PLVAP, RUNX3, FLI1, RAPGEF3, OSCP1

Column: 13287_2025_4696_MOESM2_ESM.xls-Fig1_TFORA-Unnamed_131
Genes (243): ZFP36L2, SSH2, ZFP36, TSC22D3, AFF3, PAX2, MSGN1, SOX8, E2F8, STAT2, TCF15, SPI1, SP140, IKZF1, STAT5B, IKZF4, TCF7, ZNF831, TCF21, HEY1, STAT5A, RUNX3, RBPJL, ZNF296, HEY2, ZNF677, ZNF267, JUNB, ZSCAN18, LMX1B, EOMES, KLF13, WT1, ZNF423, TRERF1, SNAI3, RAG1, RNASE2, ELF4, NHLH1, TCF4, OLIG2, ZBTB1, ZNF366, TFEB, PLXNC1, ZNF214, HESX1, POU2F2, EGR1, IRF8, ZNF521, GLIS1, EBF4, JDP2, ZNF467, MEOX1, LYL1, STAT4, FOXS1, BCL6, FLI1, SPIC, RXRG, IRF9, BATF3, ELF1, ATOH8, SOX3, ALX4, STAT6, YBX2, LHX6, ZNF800, NFE2, SPIB, CEBPA, SOX9, IRF5, ZNF343, PARP12, NFKB1, ONECUT2, ZEB2, SP7, TBX10, CUX2, MGMT, USF1, GRM6, NFATC2, ZNF662, HMGA2, TBX21, DACH1, HES3, PRDM2, TBX1, IRF4, SOX7, NR3C2, OSR2, BCL6B, LEF1, HIC1, ZNF671, DPF1, FOXD2, LHX4, ZNFX1, ZBTB46, MEOX2, HES7, MXD1, MBD2, NR1H3, CEBPE, SP110, HLA-DRB3, BMAL1, FOXF1, ZNF683, AKNA, ESR2, MEF2B, KLF6, SALL3, SP100, RORB, MESP1, FOXO6, RNF125, PRRX1, TRAFD1, NFATC1, PLEKHA4, PITX3, ADAMTS19, ERG, HHEX, ZNF276, MEF2C, AR, RNF166, ETV2, NFATC3, RBM22, ASCL2, FOXD3, GFI1, FBN1, SOX17, RELB, MSC, SCML4, OLIG1, HLA-DQB1, PLAGL1, ZDHHC19, TEF, TBX2, HOXA11, FOXL2, PRDM1, ETS1, GLI3, IFI16, PAX7, ZFP37, GLI1, AIRE, FOXJ1, KLF1, SIX2, TAL1, CSDC2, SEMA4A, GATA3, ZBTB12, ZNF541, IRF1, PAX3, PRDM16, TF, GATA1, GSC, SATB1, IKZF3, IRF7, PGR, PAX5, SALL1, TOX3, SOX18, KLF15, TFEC, EMX2, ATF5, ZBTB32, NANOG, NR4A2, TOX, PLEK, ZMAT1, MLXIPL, TCF24, ZNF135, ZNF80, FOXP3, HEYL, TCF7L1, BCL11B, RUNX1, ZNF385C, THRA, ZNF713, ETV6, KLF8, HSF5, NPAS1, ZBP1, EBF1, IRF2, NFKB2, FOXN4, KLF2, HLF, HLX, SIX3, GATA2, ZNF655, HES4, ZFP3, ZFP2, ZNF157, MBNL1, GFI1B, REL, STAT1, BATF, ZBTB48, ZNF101, ZNF385A
